Paper: PMC4222359
Source: Rummagene, which extracts columns of genes from supplementary tables. Genes are given as human symbols even where the study used another organism, and not in the table's order.

Column: supp_ddu336_ddu336supp_table5.xlsx-final_list-Gene_names; supp_ddu336_ddu336supp_table5.xlsx-final_list-Gene_names_1
Caption: Supplementary Data
Genes (8): HNRNPA1, LRRC59, MRPL12, PGAM5, PHB2, POLG, SLC25A1, VDAC1

Column: supp_ddu336_ddu336supp_table5.xlsx-complete_list-Gene_names; supp_ddu336_ddu336supp_table5.xlsx-complete_list-Gene_names_1
Caption: Supplementary Data
Genes (230): ACSS2, ACTBL2, AGK, AIFM1, AP2B1, AREG, ASPH, ATP5F1A, ATP5F1B, ATP5F1D, ATP5MG, ATP5PB, BASP1, BCAP31, BEX3, BRI3BP, C1QBP, CALU, CANX, CAPRIN1, CDS2, CHCHD3, CHD7, CKAP4, CLPP, COX4I1, COX7A2, COXFA4, CPLX2, DCD, DDRGK1, DDX1, DDX21, DHX30, DHX36, DHX9, DSP, EBP, ECSIT, EIF2S1, EIF3A, EIF3B, EIF3D, EIF3F, EIF3H, EIF4B, EIF5B, EPB41L1, EPHB6, EPRS1, EXOSC8, FKBP8, G3BP1, GIGYF2, GRWD1, GSE1, H4C1, HACD3, HADHA, HBB, HNRNPA1, HNRNPK, HNRNPU, HS2ST1, HSD17B10, HSP90B1, HSPA1A, HSPA5, HSPA9, HSPD1, IGF2BP1, ILF2, IMMT, IRS4, JAK2, JUP, KPRP, LARP1, LBR, LRPPRC, LRRC59, MAP4K4, MAP7D3, MASTL, MIPEP, MRM3, MRPL12, MRPL28, MRPL44, MRPL54, MRPS25, MRPS26, MRPS27, MRPS34, MRPS9, MTDH, MTHFD1L, MTPAP, MYO18B, MYO7B, NDUFA9, NDUFV2, NFXL1, NME4, NT5DC2, NUCLEOLIN, OAT, OXNAD1, PDIA3, PEX1, PGAM5, PHB1, PHB2, POLG, POLG2, POLRMT, PPIF, PPP2R2A, PRDX3, PRKCSH, PRKDC, PRMT5, PRPF19, PSAP, PTBP1, PTCD3, QPCT, RAB5C, RPL10A, RPL11, RPL12, RPL13, RPL13A, RPL14, RPL15, RPL17, RPL18, RPL18A, RPL19, RPL21, RPL22, RPL23, RPL24, RPL27, RPL27A, RPL28, RPL29, RPL3, RPL30, RPL31, RPL32, RPL34, RPL35, RPL36, RPL4, RPL5, RPL6, RPL7, RPL7A, RPL8, RPL9, RPLP1, RPLP2, RPN1, RPN2, RPS11, RPS13, RPS14, RPS15A, RPS16, RPS18, RPS19, RPS2, RPS20, RPS23, RPS24, RPS3A, RPS4X, RPS5, RPS6, RPS7, RPS8, RPS9, RPSA, RYR1, SARS2, SDHA, SEC16B, SEC22B, SEC61B, SERBP1, SLC1A3, SLC25A1, SLC25A11, SLC25A3, SLC25A5, SLFN12, SLIRP, SMC3, SPCS2, SPTAN1, SRP19, SRP68, SRPRA, SRPRB, SUMO1, SUPT16H, TANK, TARS2, TIMM50, TIMM9, TOMM22, TOP1, TOP2A, TRAP1, TSC22D4, TUFM, UPF3B, UQCRC1, UQCRC2, USP10, VAPA, VARS2, VDAC1, VDAC3, XRCC5, XRCC6, YBX1, ZC3H7A, ZNF598
